Gene lists read by software from the paper's tables and supplementary files (Rummagene). Names were converted to human gene symbols, whatever the organism studied; row order is not kept.

Genes (92): AGO2, NKG7, CEP152, HTR3A, IRAK2, CNN3, TRMT10B, FMNL3, IL2RB, SLC44A5, BRD8, GPNMB, ITPR1, BUB1B, GZMB, GPR157, DNAJB4, HCST, CST7, IFITM1, SYBU, GZMA, DDR1, PTPDC1, SLC2A5, HNRNPDL, SH2D3C, KLHL6, STK17A, BEND5, KCNG1, SKIL, ZNF250, TPCN1, PRKAR1A, FN1, APOBEC3B, SPRY1, USP54, DUSP1, CHST11, CTSW, E2F6, TSPAN32, PPBP, FGFBP2, FAN1, TTC9C, WDR19, DAPK2, HAPSTR1, SLC7A11, CLEC5A, ARL4C, COA1, ELK3, ZNF285, PDE3B, LPIN1, CLK4, SCN3A, NSUN7, GNLY, RPS24, FPR3, SESN3, FAM161A, LDLRAD4, SCD, PDE4DIP, PKP4, FUCA1, KLRB1, IGL, DYRK2, TSC22D3, CEP19, EFHD2, COCH, LYRM9, TXNRD1, LACC1, SKAP2, PRPSAP1, TIMELESS, XCL1, KBTBD6, FLCN, CCL22, MYLIP, CYP2R1, DDIAS
Column: ncomms11889-s9.xls-Hoja1-Unnamed_1
Caption: Supplementary Data 2List of the differentially expressed genes in nine biopsies from SMZL patients vs. human CD19+ cells using LIMMA (B>0, FDR<0.03), defining the SMZL transcriptional signature

Paper: PMC4911677
